Paper: PMC11625805
Source: Rummagene, which extracts columns of genes from supplementary tables. Genes are given as human symbols even where the study used another organism, and not in the table's order.

Column: Datasheet1.pdf-4-Unnamed_1
Genes (9): COL14A1 DROSHA MCHR2 SBNO1 SHANK2 SMAD6 SUPV3L1 TLN1 TSR1
